Paper: PMC5385467
Gene lists read by software from the paper's tables and supplementary files (Rummagene). Names were converted to human gene symbols, whatever the organism studied; row order is not kept.

Column: Table_3.XLSX-supp_table_3-Unnamed_1
Caption: Click here for additional data file
Genes (79): ACTA2, EDIL3, CFHR3, PIK3R1, ATP9A, NTN1, DPYSL3, NPR3, PRSS35, CADM1, ERFE, LUM, CXCL12, HTR2A, SULF2, ADCY5, PGM5, ATCAY, APCDD1, SAT1, KLHL29, ACAN, CCN2, ZNF469, JAG1, BRINP1, EPHA4, ALPL, PXYLP1, IGFBP4, PCDH18, LTBP2, P2RY6, CHRDL2, IL7, FADS2, CALCA, MAP3K8, LTBP1, CCDC3, PCDH1, PAM, SEMA5B, SCRG1, KALRN, LMCD1, PDE5A, ATP10A, APLN, DCN, IDO1, ISM1, CHI3L1, TAGLN, HES6, EPHX1, CA4, PLXDC2, IGFBP2, DCHS1, ARFGEF3, CFH, CCL2, COL3A1, POLM, ATP8B1, PNPLA3, GGT5, FNDC1, CNN1, FAM20A, POSTN, GPC4, CDKN1C, APC2, PRSS12, ANOS1, AKR1B10, VCAN

Column: Table_2.XLSX-supp_table_2-Unnamed_1
Caption: Click here for additional data file
Genes (50): GLDC, TNFRSF10B, BMP2, TXNIP, NGEF, PAK6, FGFBP1, CCND1, MNX1, PODXL, KLF5, ATP5IF1, OSBPL3, SERPINB3, FOXL2, MGLL, GALNT14, ARL4D, KCNN4, KCNF1, SERPINB7, DNAAF11, NRGN, PTPRZ1, TFPI2, CD55, SLC1A6, CYTL1, SLC16A9, PKP3, FERMT1, AOX1, PHLDA2, GNG11, RFC3, NTSR1, IFI27L2, PGBD3, THBD, SERPINB11, NLRP1, BEX3, BCHE, ADIRF, SERPINB4, OCIAD2, CCK, ARHGDIB, NTS, BMP5
